Paper: PMC3928570
Gene lists read by software from the paper's tables and supplementary files (Rummagene). Names were converted to human gene symbols, whatever the organism studied; row order is not kept.

Column: v1.xml-Table_1-Locus
Genes (21): ABCA1 ABCG8 ANGPTL4 APOB CETP GALNT2 GCKR HMGCR HNF1A HNF4A LCAT LDLR LIPC LIPG LPL MAFB MLXIPL PCSK9 PLTP TRIB1 TTC39B
